Paper: PMC7164584
Gene lists read by software from the paper's tables and supplementary files (Rummagene). Names were converted to human gene symbols, whatever the organism studied; row order is not kept.

Column: pgen.1008658.s024.docx-0-Gene_upstream
Caption: each lineage. Of these, eight SNPs from independent genomic regions on seven different chromosomes (**S8 Table**)  Genes containing ecotype-associated SNPs identified in the cRDA analysis in both lineages.(DOCX)  Click here for additional data file
Genes (5): NRP1, CTDP1, PTPRJ, ZNF536, NKAIN2
